Paper: PMC12770470
Source: Rummagene, which extracts columns of genes from supplementary tables. Genes are given as human symbols even where the study used another organism, and not in the table's order.

Column: 41598_2025_29561_MOESM2_ESM.docx-8-Symbol; 41598_2025_29561_MOESM2_ESM.docx-8-Ensembl
Genes (14): GRIK1, RBP3, MYH8, MYO18B, GREM1, MYL4, MYLK, RASGRF1, CCL7, MYOG, MYBPH, MUC19, ABRA, ACTC1
